Paper: PMC11593661
Gene lists read by software from the paper's tables and supplementary files (Rummagene). Names were converted to human gene symbols, whatever the organism studied; row order is not kept.

Column: ijms-25-12071.nxml-Table_4-Name
Genes (8): ARL5C, DNAH7, FOS, HK3, KLF11, MED11, NOTCH4, PER1
